Paper: PMC8101183 (part 2 of 2)
Source: Rummagene, which extracts columns of genes from supplementary tables. Genes are given as human symbols even where the study used another organism, and not in the table's order.

Column: 12864_2021_7608_MOESM1_ESM.xlsx-ESC_VS_OFF_UP-Table_S4c_Upregulated_genes_in_ESCAPED_ESC_HBEC_CDC6_Tet-ON_cells
Genes (1816): AADAT, AARS2, ABCA13, ABCB10, ABHD11, ABR, ABRACL, ACAD9, ACADM, ACAT2, ACLY, ACOT2, ACOX3, ACSS2, ACTB, ACTG1, ACTN1, ACTR2, ACYP1, ADAM19, ADAM21, ADAM22, ADAM23, ADAM28, ADAMTS12, ADAMTS6, ADAMTSL1, ADAR, ADAT3, ADD2, ADGRB3, ADGRF1, ADGRL2, ADH5, ADIPOR1, ADM, ADNP2, ADRB2, ADSS2, AEBP1, AFG2A, AHCTF1, AJM1, AKT3, ALDH16A1, ALDH1A3, ALDH1L2, ALDH2, ALDH9A1, ALDOA, ALDOC, ALG14, ALG8, ALPK2, ALX1, ALYREF, ANGPTL4, ANK3, ANKRD33B, ANKRD44, ANLN, ANO4, ANO5, ANP32E, ANTXR2, ANXA1, ANXA2, ANXA5, ANXA6, AP1B1, APAF1, APBB1, APCDD1L, APH1A, APLN, APOE, APOL1, APOL2, APOL6, ARF1, ARHGAP11A, ARHGAP18, ARHGAP24, ARHGAP25, ARHGAP29, ARHGAP31, ARHGAP33, ARHGDIA, ARHGDIB, ARHGEF26, ARHGEF28, ARHGEF39, ARHGEF40, ARID4B, ARL15, ARL4C, ARLN, ARPC5, ARRB1, ARSB, ARV1, ASAP2, ASF1B, ASPH, ASPM, ATAD2, ATAD5, ATP11C, ATP1B1, ATP5F1A, ATP5F1C, ATP5MC1, ATP5MC3, ATP5PB, ATP6V1D, ATP7A, ATP8B2, ATRIP, AUNIP, AURKA, AURKB, B3GLCT, B4GALNT1, B4GALT6, BABAM1, BACE2, BAG2, BAG3, BANK1, BARD1, BCCIP, BCHE, BCL2, BCL2A1, BCLAF1, BDH1, BDKRB2, BEX1, BICC1, BIRC5, BLM, BLZF1, BNIP3, BOLA1, BPNT1, BRCA1, BRCA2, BRCC3, BRD9, BRIP1, BRIX1, BROX, BRSK2, BRWD3, BST2, BTN2A2, BTN3A2, BTN3A3, BUB1, BUB1B, C14orf119, C18orf54, C1GALT1C1, C1QTNF6, C1orf115, C1orf21, C1orf216, C1orf35, C1orf53, C21orf58, C2CD2, C4orf33, C4orf46, C5, C5orf15, C5orf34, C7orf25, CA9, CACNA2D1, CACYBP, CADM1, CALM2, CALM3, CAMK4, CAND1, CAP1, CAP2, CAPN2, CARD10, CARD11, CARD16, CARD6, CARHSP1, CASP1, CASP7, CASP8AP2, CATSPERB, CAVIN1, CBR1, CBR3, CBX3, CC2D2A, CCBE1, CCDC117, CCDC138, CCDC15, CCDC18, CCDC28B, CCDC68, CCDC69, CCDC77, CCDC80, CCN1, CCN2, CCNA2, CCNB3, CCND3, CCNE1, CCNE2, CCNF, CCNG1, CCSAP, CCT2, CCT3, CCT5, CD1D, CD276, CD59, CD83, CDC20, CDC25A, CDC27, CDC45, CDC5L, CDC6, CDC7, CDCA2, CDCA3, CDCA4, CDCA5, CDCA7, CDCA8, CDIN1, CDK1, CDK14, CDK18, CDK2, CDK4, CDK5R1, CDKN2C, CDS1, CDSN, CDT1, CEACAM1, CEMIP, CEMIP2, CENPC, CENPE, CENPF, CENPH, CENPI, CENPK, CENPL, CENPM, CENPN, CENPO, CENPP, CENPQ, CENPT, CENPU, CENPW, CEP112, CEP128, CEP135, CEP15, CEP170, CEP192, CEP350, CEP55, CEP72, CEP78, CERCAM, CETN2, CFAP251, CFH, CFI, CFL1, CHAC2, CHAF1A, CHAF1B, CHCHD1, CHD1L, CHD4, CHEK1, CHEK2, CHFR, CHM, CHML, CHMP6, CHODL, CHRNA5, CHST10, CHST12, CHST2, CHSY3, CHTF18, CIP2A, CISD1, CIT, CITED4, CKAP2L, CKS1B, CKS2, CLK2, CLN5, CLSPN, CMPK2, CNGA1, CNIH3, CNN3, CNOT10, CNP, CNPY4, CNTLN, CNTN1, COA3, COA6, COL12A1, COL4A1, COL4A2, COL4A4, COL5A2, COMMD4, COMMD9, COPA, COPS9, CORO1A, COX16, COX6B1, COX7B, CPA6, CPAP, CPNE8, CPPED1, CPVL, CRABP2, CRACD, CRYZ, CSE1L, CSF3, CSRP2, CSTF2T, CTDSPL2, CTNNAL1, CTNNB1, CTSC, CTSS, CUTA, CUTC, CXCL8, CXXC5, CYB5B, CYP24A1, CYP27C1, CYP2J2, CYP51A1, CYYR1, DAB2, DAP, DARS2, DBF4, DBI, DBNL, DCAF6, DCAF8, DCBLD2, DCK, DCLK1, DCLRE1B, DCPH1, DCTPP1, DDIAS, DDX24, DDX39A, DDX46, DDX47, DDX60, DDX60L, DEGS1, DEK, DENND1B, DENND5B, DEPDC1, DEPDC1B, DEPDC5, DGLUCY, DHFR, DHTKD1, DHX15, DHX9, DIAPH1, DIAPH3, DISP2, DKK1, DKK2, DKK3, DLG4, DLGAP5, DLX1, DNA2, DNAH14, DNAJA1, DNAJB4, DNAJB5, DNAJC12, DNAJC9, DNER, DNM1L, DNM3, DNMBP, DNMT1, DOCK1, DOCK11, DOCK7, DONSON, DPY19L1, DPYSL2, DRC9, DRG1, DSCC1, DSEL, DSN1, DTL, DTNA, DTX3L, DTYMK, DUSP23, DUSP4, DUT, DYNC1I1, DYNC1I2, DYNC2H1, DZIP1L, E2F1, E2F2, E2F7, E2F8, EBP, ECD, ECM1, ECT2, EDA, EDARADD, EDEM3, EDN1, EDNRA, EEIG2, EFCAB11, EFNA1, EFTUD2, EGLN3, EHD4, EID1, EID2, EIF2AK2, EIF4A3, EIF4E2, EIF4EBP2, EIF4ENIF1, ELAC1, ELAPOR2, ELAVL2, ELOVL6, ELP4, EME1, EML6, EMP3, ENC1, ENO1, ENO2, ENPP1, ENPP4, ENSA, ENTPD7, ENY2, EPB41L2, EPDR1, EPG5, EPHA3, EPHX4, EPN3, EPSTI1, ERAP2, ERCC1, ERCC6L, ERG28, ERGIC2, ERH, ERI1, ERI2, ESCO2, ESM1, ESPL1, ESRRG, ETFDH, ETNK1, ETV1, EVA1A, EVI2B, EXO1, EXOSC10, EXOSC2, EXOSC3, EXOSC9, EXT1, EXTL2, F3, FAABTP, FADS2, FAM111A, FAM111B, FAM133A, FAM161A, FAM184A, FAM20B, FAM81A, FAM89A, FANCA, FANCB, FANCD2, FANCG, FANCI, FANCL, FANCM, FAP, FAR2, FASN, FAXC, FBN1, FBXL2, FBXL7, FBXO33, FBXO5, FDFT1, FDPS, FEN1, FERRY3, FGF5, FGFBP1, FGFR1, FH, FIGNL1, FIRRM, FLI1, FLRT2, FLVCR1, FOXC2, FOXM1, FOXRED2, FRG1, FRMD4B, FRMD5, FRY, FSAF1, FSCN1, FSIP2, FST, FSTL1, FTSJ3, FUBP1, FUOM, FUS, FZD4, G2E3, GAB3, GABPA, GALNT1, GALNT12, GALNT14, GALNT2, GALNT5, GALNT6, GAPDH, GAS1, GAS2L1, GAS2L3, GATB, GBA1, GBE1, GBP1, GBP2, GBP4, GBP5, GDF11, GEMIN6, GEN1, GGH, GGT7, GINS1, GINS2, GINS3, GINS4, GJA3, GJB5, GJC1, GLA, GLCE, GLIPR1, GLMN, GLMP, GLO1, GMNN, GNA15, GNB1L, GNB3, GNB4, GNG11, GNL2, GOLGA4, GOLM1, GORAB, GPATCH2, GPC4, GPM6A, GPR137B, GPR161, GPR27, GPRIN1, GRAMD2B, GRK5, GSDMC, GSDMD, GSTA4, GSTCD, GSTO2, GTF2B, GTSE1, GUCD1, GUCY1B1, GUK1, GULP1, H1-2, H2AX, H2AZ1, H2BC12, HASPIN, HAT1, HAUS1, HAUS5, HAUS8, HCN3, HDAC1, HDAC8, HDAC9, HDHD2, HDX, HECTD2, HELLS, HELZ2, HERC4, HERC5, HERC6, HES4, HFE, HGSNAT, HIBCH, HJURP, HLA-B, HLA-DOB, HLA-DPA1, HLA-DQB1, HLA-DRB1, HLTF, HMCN1, HMGA2, HMGB1, HMGB3, HMGCR, HMGCS1, HMGN5, HMOX2, HMSD, HNRNPA2B1, HNRNPD, HNRNPDL, HNRNPM, HNRNPU, HOXB3, HPRT1, HROB, HSBP1, HSD17B7, HSH2D, HSP90AA1, HSPA1A, HSPA1B, HSPA2, HSPA8, HSPH1, IARS2, IBA57, IDI1, IFI16, IFI27, IFI35, IFI44, IFI44L, IFI6, IFIH1, IFIT1, IFIT3, IFIT5, IFITM1, IFITM2, IFITM3, IFNE, IFNK, IFT25, IFT70A, IGF2R, IGSF3, IGSF9, IKBKE, IL20RA, IL31RA, IL7, ILF2, ILK, IMP3, INCENP, INO80C, INSC, INSIG1, INTS3, INTS6L, IPO9, IQGAP3, IRF7, IRS1, ISL1, ISOC1, ITGA4, ITGA5, ITGA6, ITGB3BP, ITGB5, ITGB6, ITGBL1, ITM2A, ITPKB, ITPR2, IVL, IVNS1ABP, JAKMIP2, JAZF1, KBTBD4, KBTBD8, KCNJ13, KCNJ15, KCNK1, KCNK2, KCNMB4, KCNQ3, KCNQ5, KCNT2, KCTD10, KCTD3, KCTD4, KCTD8, KDM5B, KHDRBS1, KHDRBS3, KIAA0586, KIAA1549L, KIF11, KIF14, KIF15, KIF18A, KIF18B, KIF20B, KIF22, KIF23, KIF24, KIF2C, KIF4A, KIF4B, KIFAP3, KIFBP, KIFC1, KIRREL1, KLHDC3, KLHL13, KLHL22, KLHL42, KLK5, KLK9, KMT5A, KNL1, KNSTRN, KNTC1, KPNA2, KRT222, KRT6B, KRT8, KRTAP2-3, KYAT3, L3MBTL3, LAMA2, LAMC1, LAP3, LASP1, LBR, LCLAT1, LCMT2, LCP1, LDAH, LDHA, LDHB, LDLR, LGALS1, LGALS8, LHFPL6, LIG1, LIMD2, LIN9, LIPA, LIPG, LMNA, LMNB1, LMO2, LMO7, LNPK, LOXL2, LPAR1, LPCAT1, LPIN1, LRCH2, LRFN5, LRP3, LRP8, LRR1, LRRC20, LRRC45, LRRC71, LRRCC1, LSM3, LSS, LTB, LTBP1, LTBP2, LXN, LY75, LYPD3, LYPD6, LYPLA2, LYPLAL1, MACROH2A1, MAD2L1, MAGED1, MAGEE1, MAGOHB, MALT1, MAML2, MAMLD1, MAN1A1, MANEA, MANEAL, MAP4, MAPK3, MAPRE1, MAPRE2, MARCHF2, MARCKS, MARCKSL1, MASTL, MATN3, MBD2, MCL1, MCM10, MCM2, MCM3, MCM4, MCM5, MCM6, MCM7, MCM8, MCOLN3, MCRIP1, MCTP1, MCUB, MDH1, MDM2, MECOM, MED11, MED15, MED31, MEF2C, MELK, MEMO1, METTL13, METTL21A, METTL3, MFAP2, MFAP5, MFSD1, MGME1, MGST3, MICB, MICU2, MINDY1, MIS18A, MIS18BP1, MKI67, MKX, MLKL, MLLT11, MMD, MME, MMS22L, MND1, MNMIP1, MOK, MOXD1, MPC2, MPDZ, MRE11, MRGPRX3, MRPL14, MRPL16, MRPL17, MRPL50, MRPS14, MRPS21, MRPS28, MSANTD2, MSANTD3, MSH2, MSH6, MSMO1, MSN, MSRB3, MT2A, MTBP, MTFR2, MTHFD1, MTMR11, MTX1, MVD, MVK, MX1, MX2, MYB, MYBL1, MYBL2, MYCBPAP, MYH10, MYH15, MYH9, MYL12A, MYL6, MYL9, MYO7A, MYZAP, N4BP3, NAALAD2, NADK2, NAE1, NAGK, NAP1L2, NAP1L3, NAP1L5, NAPA, NASP, NAV1, NAV3, NCAPD2, NCAPD3, NCAPG, NCAPG2, NCAPH, NCAPH2, NCF2, NCSTN, NDC1, NDC80, NDUFA2, NDUFB3, NDUFB6, NECAP2, NECTIN3, NEDD4, NEDD4L, NEGR1, NEIL3, NEK2, NEK6, NEK7, NELL2, NEMP1, NET1, NF2, NFE2L3, NFKBIZ, NFS1, NHLRC3, NIF3L1, NINL, NIPSNAP3A, NKX6-1, NLK, NLRC5, NLRP2, NLRP3, NME1, NME7, NMI, NMU, NNMT, NOL11, NOP10, NOSIP, NOVA1, NPTN, NR2F1, NR3C2, NREP, NRG2, NRGN, NRIP3, NRM, NRP1, NRSN2, NSD2, NSDHL, NSL1, NSMCE2, NSMCE4A, NSUN2, NT5E, NTAN1, NTM, NTNG1, NUAK2, NUBP1, NUCKS1, NUDCD1, NUDT1, NUF2, NUP107, NUP133, NUP155, NUP160, NUP35, NUP37, NUP50, NUP62, NUP85, NUP93, NUSAP1, NXT2, OAS1, OAS2, OAS3, OASL, OAZ2, OGDH, OIP5, OPN3, ORC1, ORC3, ORC6, OSGEPL1, OST4, OTUB2, OTULINL, OXCT1, P3H3, P4HA3, PABIR2, PAM, PANK4, PAPSS2, PAQR4, PARD3B, PARG, PARP1, PARP10, PARP14, PARP2, PARP9, PARPBP, PASK, PBK, PBX1, PCDH17, PCDH18, PCDH20, PCDH7, PCDH9, PCDHA1, PCDHA11, PCDHA12, PCDHA13, PCDHAC1, PCDHAC2, PCDHB10, PCDHB12, PCDHB13, PCDHB14, PCDHB15, PCDHB16, PCDHB2, PCDHB5, PCDHB6, PCDHB8, PCDHB9, PCGF6, PCLAF, PCNA, PCSK7, PCSK9, PCYT2, PDCD1LG2, PDCD6, PDE3B, PDE5A, PDE6D, PDHB, PDK1, PDK3, PDLIM2, PDSS1, PDZD2, PEA15, PEX11B, PEX2, PEX5L, PFKFB4, PFKP, PGAM1, PGK1, PGM1, PGM2L1, PGP, PGRMC1, PHEX, PHF11, PHF19, PHF20L1, PHIP, PHLPP1, PHTF1, PI4K2B, PI4KA, PIAS2, PIAS3, PIGC, PIGM, PIGN, PIK3C3, PIK3R3, PIK3R4, PIWIL1, PKIA, PKM, PKMYT1, PKN3, PLA2G4A, PLAGL1, PLAT, PLAU, PLCL2, PLEK2, PLEKHH2, PLEKHO1, PLIN3, PLK1, PLK2, PLK4, PLOD2, PLPP2, PLPP3, PLS3, PLSCR1, PLSCR4, PML, PMVK, PNKP, PNP, PNPLA3, PNPT1, POC1A, POF1B, POGZ, POLA1, POLA2, POLD1, POLD3, POLE, POLE2, POLM, POLQ, POLR1F, POLR2L, PON2, POP1, POP7, PPARG, PPFIA4, PPHLN1, PPIA, PPIF, PPIH, PPM1K, PPP2R1B, PPP2R2B, PPP4R1, PRC1, PRDM10, PRDM8, PRDX1, PRICKLE2, PRIM1, PRIM2, PRKAA2, PRKACB, PRKAR1B, PRKD1, PRKDC, PRMT6, PRMT9, PRORP, PROS1, PRP4K, PRPF3, PRPF31, PRPS2, PRR11, PRR5L, PRRG1, PRSS23, PRUNE1, PSD4, PSMA1, PSMA2, PSMA3, PSMA4, PSMA5, PSMA6, PSMB1, PSMB2, PSMB3, PSMB4, PSMB5, PSMB8, PSMC3, PSMC3IP, PSMD1, PSMD11, PSMD13, PSMD2, PSMD4, PSMD6, PSME2, PSME3, PSME4, PTGS2, PTHLH, PTPRD, PTTG2, PURA, PWWP3B, PXMP2, PYCR3, PYGO1, QRICH1, QSOX1, RAB25, RAB3GAP2, RAB9B, RABGAP1L, RABIF, RACGAP1, RAD1, RAD18, RAD21, RAD51, RAD51AP1, RAD51B, RAD54B, RAD54L, RADX, RANBP1, RANBP17, RASA3, RASAL2, RBBP7, RBBP9, RBL1, RBM11, RBM3, RBM34, RBM45, RBM8A, RBMS3, RBPMS, RBX1, RDX, RECQL, RECQL4, RELT, RFC2, RFC3, RFC4, RFC5, RFWD3, RFX5, RFX7, RGL1, RGMB, RIC8A, RIDA, RIGI, RIMS2, RIT1, RMI1, RMI2, RNASEH2A, RNASEH2C, RNASEL, RNF180, RNF2, RNF207, RNFT1, ROBO2, ROMO1, RPA1, RPA3, RPGRIP1L, RPL39L, RPP30, RPS6KC1, RRM1, RRM2, RRP15, RRP7A, RSPO3, RTCB, RTKN2, RTL8B, RTTN, RUSC1, RUVBL1, S100A10, S100A11, S100A13, S100A16, S100A2, S100A3, S100A7, S100A8, S100A9, S100PBP, S1PR3, SAAL1, SACK1D, SAMD5, SAMD9, SAMD9L, SAMHD1, SAP130, SAP30, SASS6, SATB1, SC5D, SCARA3, SCCPDH, SCEL, SCFD2, SCLT1, SCN2A, SDC2, SDCBP, SDCCAG8, SDF2L1, SDHA, SDHC, SDK1, SEC14L2, SEMA3A, SEMA6A, SERPINB8, SERPING1, SERPINI1, SERTAD4, SESTD1, SETDB1, SF3B4, SFN, SFR1, SFRP1, SFXN2, SFXN3, SGK1, SGO1, SGO2, SH3BP5L, SH3TC2, SHCBP1, SHFL, SHMT1, SHPK, SHROOM4, SKA1, SKA2, SKA3, SKIC8, SKP2, SLAMF7, SLC1A1, SLC22A17, SLC25A1, SLC25A13, SLC25A24, SLC25A40, SLC25A44, SLC25A46, SLC27A6, SLC29A1, SLC2A13, SLC2A6, SLC35F3, SLC38A5, SLC38A6, SLC39A1, SLC39A10, SLC39A8, SLC45A3, SLC8A1, SLCO1B3, SLCO4C1, SLF1, SLFN12, SLFN13, SLIT2, SLITRK5, SLITRK6, SMAD9, SMARCA5, SMC1A, SMC2, SMC4, SMCHD1, SMCO4, SMS, SMTN, SMYD2, SMYD3, SNCA, SNRK, SNRNP200, SNRNP25, SNRNP70, SNRPB, SNRPD1, SNRPD2, SNRPD3, SNRPE, SNX10, SNX27, SOAT1, SOBP, SOD1, SORBS2, SOX9, SP100, SP110, SP140L, SP8, SPAG5, SPARC, SPART, SPC24, SPC25, SPDL1, SPG7, SPICE1, SPIN4, SPOCD1, SPOCK1, SPRED3, SPRTN, SPRY2, SPTLC3, SQLE, SRBD1, SRGAP2, SRGN, SRP9, SRPX, SRPX2, SRRD, SRRT, SRSF1, SRSF10, SRSF2, SRSF7, ST8SIA4, STAC, STAMBPL1, STARD13, STARD3NL, STAT1, STAT2, STC1, STEAP1, STIL, STMN1, STON2, STS, SUB1, SUCO, SUMF1, SUMO1, SUOX, SUPT16H, SUSD4, SUSD5, SUV39H1, SUV39H2, SVEP1, SYDE1, SYNE1, SYNJ2, SYTL4, TACC3, TADA1, TAF1A, TAF5, TAGLN, TAGLN2, TAGLN3, TARS2, TATDN2, TBC1D1, TBC1D8B, TBCE, TBX3, TCEAL1, TCEAL8, TCEAL9, TCF19, TCF4, TCF7L1, TCN2, TCTN2, TDP1, TDRD7, TDRKH, TEAD2, TEDC1, TEDC2, TENM3, TFB2M, TFDP1, TFPI, TGFBR2, TGM2, THBS2, THEM4, THOC3, THSD4, THUMPD2, TICRR, TIMELESS, TIMM17A, TIMM21, TIMM23, TIMP2, TIPE1, TJP2, TK1, TLCD4, TLE4, TLL1, TLN2, TLR1, TLR6, TM4SF1, TMA7, TMCO1, TMEM14A, TMEM165, TMEM183A, TMEM45A, TMEM47, TMEM74, TMEM74B, TMEM97, TMEM98, TMPO, TMPRSS11E, TMPRSS15, TMSB10, TMSB15B, TMSB4X, TMTC3, TNFRSF11A, TNS1, TNS2, TNS3, TOMM40L, TOMM5, TONSL, TOP1, TOP2B, TOP3B, TOPBP1, TOR1AIP1, TOR1AIP2, TP53BP2, TPGS2, TPI1, TPM3, TPM4, TPR, TPX2, TRA2B, TRAF2, TRAF5, TRAIP, TRDMT1, TREX1, TRIM14, TRIM21, TRIM38, TRIM59, TRIP13, TRMT10A, TRMT1L, TRMT2A, TRO, TSHZ1, TSLIG3A, TSLIG3B, TSNAX, TTC12, TTC38, TTK, TTLL7, TTPA, TUBA1A, TUBA1B, TUBA1C, TUBA4A, TUBB, TUBB2A, TUBB3, TUBB4B, TUBB6, TUBG1, TUBGCP5, TUG1, TWIST1, TXN2, TXNDC16, TXNDC9, TXNL1, TXNL4A, TYMS, TYRO3, U2SURP, UBA3, UBA6, UBA7, UBAP2L, UBE2D3, UBE2E3, UBE2L3, UBE2N, UBE2NL, UBE2Q1, UBE2T, UBR7, UCHL5, UFC1, UFD1, UGCG, UHMK1, UHRF1, UMPS, UNC5C, UNG, UPRT, UQCR10, USF1, USP18, USP5, UTP20, UTP25, VAMP4, VAMP8, VANGL1, VANGL2, VARS1, VARS2, VASH1, VASH2, VASP, VCAN, VCL, VCP, VEGFC, VEPH1, VIM, VNN1, VPS25, VPS29, VPS35L, VPS45, VPS72, VRK1, VSIG1, VSIG10, WBP11, WDHD1, WDR17, WDR37, WDR62, WDR76, WDR77, WDR90, WEE1, WNK3, WNT5A, WNT7A, WRAP53, WTAP, WWTR1, XAF1, XDH, XRCC2, XRCC3, XRCC4, XRCC5, XRCC6, XXYLT1, XYLT1, YLPM1, YOD1, YWHAH, ZBED6, ZBTB18, ZBTB47, ZBTB9, ZC3H11A, ZC3H4, ZCCHC2, ZDHHC6, ZFHX4, ZFP14, ZFP28, ZFP36L2, ZFP82, ZFPM2, ZGRF1, ZIC2, ZIK1, ZNF100, ZNF107, ZNF143, ZNF165, ZNF215, ZNF236, ZNF253, ZNF273, ZNF300, ZNF341, ZNF347, ZNF350, ZNF354C, ZNF367, ZNF385B, ZNF407, ZNF43, ZNF44, ZNF443, ZNF471, ZNF486, ZNF512, ZNF519, ZNF577, ZNF585A, ZNF608, ZNF669, ZNF678, ZNF680, ZNF682, ZNF684, ZNF704, ZNF711, ZNF737, ZNF738, ZNF799, ZNF804A, ZNF804B, ZNF829, ZNF844, ZNF85, ZNF850, ZNF90, ZNF92, ZSWIM5, ZW10, ZWILCH, ZWINT

Column: 12864_2021_7608_MOESM1_ESM.xlsx-ESC_VS_OFF_DOWN-Table_S4d_Down_regulated_genes_in_ESCAPED_ESC_HBEC_CDC6_Tet-ON_cells
Genes (1408): A4GALT, AARS1, ABCA1, ABCA12, ABCB6, ABCC3, ABCF2, ABCG1, ABHD14B, ABITRAM, ABLIM1, ABTB2, ACAD11, ACBD4, ACSL1, ACTMAP, ACTR3B, ADA, ADA2, ADAM8, ADAMTS13, ADAP1, ADCK2, ADGRG1, ADM2, ADSS1, ADTRP, AGAP3, AGK, AGR2, AHCYL2, AHR, AIFM3, AIRIM, AJUBA, AKIP1, AKNA, AKR1B1, AKR1C1, AKR1C2, AKTIP, ALDH3A1, ALDH3B1, ALDH4A1, ALDH6A1, ALG2, ALKBH3, ALKBH4, ALPK1, ALS2CL, AMER1, AMIGO2, AMOTL2, AMT, ANAPC16, ANGEL1, ANGPT4, ANK1, ANKMY1, ANKRA2, ANKRD11, ANKRD65, ANKS3, ANO9, AOC3, AOPEP, AP1S3, AP4E1, APBA3, APC2, APH1B, APLP1, APOBEC3D, AREG, ARF5, ARFGAP3, ARG2, ARHGAP26, ARHGAP27, ARHGAP40, ARHGAP44, ARHGEF16, ARHGEF35, ARHGEF37, ARHGEF4, ARHGEF5, ARIH1, ARL4D, ARMC10, ARMCX2, ARRDC1, ARRDC2, ARRDC4, ARSI, ARVCF, ASAP3, ASB1, ASCL2, ASIC3, ASNS, ASPHD1, ASS1, ATAD3C, ATAT1, ATF3, ATF4, ATG4D, ATP6V0E2, ATP6V1F, ATP9A, ATXN1, ATXN7L1, AUTS2, AVPI1, AZI2, B3GNT4, B3GNT9, B9D1, BAIAP2L1, BBC3, BCAM, BCAN, BCAS4, BCAT1, BCL2L11, BCL3, BCL9L, BEGAIN, BET1, BET1L, BEX2, BHLHE41, BICDL2, BID, BIK, BLNK, BLOC1S2, BLTP3A, BLVRB, BMP6, BOD1, BOD1L2, BRAF, BRI3, BSCL2, BTBD19, BZW2, C10orf95, C12orf76, C15orf40, C15orf61, C1orf210, C20orf204, C20orf96, C21orf91, C22orf23, C5AR1, C6orf132, C7orf57, C8orf33, CA11, CA2, CA5B, CACNG8, CADM4, CAMKK1, CAMP, CAMSAP1, CAMSAP3, CANX, CAPN12, CAPZA2, CARD14, CARS1, CASK, CASKIN1, CASZ1, CBARP, CBLB, CBLL1, CBS, CBX4, CBX6, CBX7, CCDC17, CCDC8, CCDC88C, CCNA1, CCNB1IP1, CCNI, CCNJ, CCNJL, CCPG1, CD24, CD55, CD72, CDC42EP1, CDC42SE2, CDH13, CDHR1, CDIP1, CDK2AP2, CDKL1, CDKN1A, CDKN2B, CEBPA, CEBPB, CEBPD, CEBPG, CEL, CELSR1, CELSR2, CELSR3, CEP120, CEP170B, CEP20, CERS3, CES2, CES3, CFAP263, CFAP53, CFAP70, CGB7, CHAC1, CHCHD10, CHCHD3, CHGB, CHLSN, CIART, CIMAP1B, CIRBP, CIZ1, CKB, CKMT1B, CLASP1, CLBA1, CLDN1, CLDN15, CLDN7, CLGN, CLHC1, CLIC3, CLIP4, CLK3, CLMN, CMC4, CMTM4, CNIH1, CNNM3, CNNM4, CNOT4, CNTNAP2, COA8, COG5, COL18A1, COL7A1, COPG2, COQ8A, COX19, COX6B2, COX7A2L, COXFA4L2, CPLANE2, CPSF4, CRACDL, CRAT, CRB3, CREB3L2, CREBRF, CRIP2, CROCC, CRTC1, CRTC3, CRY2, CRYBG2, CRYGS, CSNK1G1, CSNK2A1, CSNK2A2, CSRNP2, CSTA, CTBS, CTDSP2, CTF1, CTH, CTSD, CTSH, CTU1, CTU2, CUL9, CUX1, CUX2, CYB561, CYB561A3, CYB561D1, CYC1, CYFIP2, CYP1B1, CYP2S1, CYP2U1, CYREN, CYSTM1, CZIB, DBP, DCAKD, DCUN1D2, DCXR, DDIT3, DDIT4, DDRGK1, DEF6, DEMA1, DENND11, DENND1C, DENND2C, DENND6B, DGAT2, DGKD, DGKE, DGKQ, DHDH, DHRS3, DIXDC1, DLG2, DLK2, DLL1, DMD, DMGDH, DMPK, DMRTA2, DMTN, DMWD, DNAJB2, DNAJB9, DNAJC3, DNAJC4, DNASE2, DND1, DOC2A, DOCK6, DOK4, DOK7, DOP1A, DOP1B, DPH5, DPP7, DPYD, DSC3, DSG3, DTX4, DUOX1, DUS4L, DUSP1, DUSP10, DUSP8, DXO, E2F5, ECE1, ECH1, ECHDC3, ECI1, ECM2, EDEM2, EEF1AKMT3, EEF2, EEIG1, EID2B, EIF1, EIF1B, EIF3F, EIF4E3, EIF4EBP1, EIF4EBP3, ELFN2, EMC7, ENGASE, ENO3, ENTPD2, ENTPD3, EPAS1, EPB41, EPB41L4B, EPHB3, EPHX1, EPPK1, EPS8, EPS8L2, ERCC8, EREG, ERFE, ERICH2, ERN1, ERRFI1, ESRP1, ESRRA, ESYT2, ETHE1, ETS2, EVA1C, EVC2, EVPL, EXOSC5, EZH1, F8, FADS3, FAHD2A, FAM107B, FAM120AOS, FAM131B, FAM135A, FAM167A, FAM169A, FAM185A, FAM193B, FAM220A, FAM241A, FAM24B, FAM3C, FAM53B, FASTK, FAXDC2, FBRSL1, FBXO2, FBXO25, FBXO27, FBXO32, FBXO42, FBXW4, FCHO1, FDXR, FGF2, FHIP1A, FHL1, FHL3, FKBP11, FLNC, FLYWCH1, FMNL1, FOSL2, FOXA2, FOXC1, FOXP4, FSD1, FSIP1, FTH1, FTL, FUCA2, FUT1, FUT3, FXYD3, FYN, FYRD1, GAA, GAB2, GABRE, GADD45A, GAL3ST4, GALC, GALNS, GAPDHS, GAREM1, GASK1B, GATA6, GCAT, GCC1, GCLC, GCNT4, GDF15, GDPD1, GFPT1, GHDC, GID4, GJB4, GLIS2, GLS2, GM2A, GOLT1B, GPC1, GPC2, GPCPD1, GPR108, GPSM1, GPT2, GRAMD2A, GRAMD4, GRHL1, GRHL2, GRHL3, GRINA, GRPEL2, GSAP, GSDMB, GSE1, GSTK1, GSTM3, GSTZ1, GTF2IRD1, GUCA1B, H1-0, HACD2, HACD4, HAGHL, HAP1, HBEGF, HDAC11, HDAC5, HDDC3, HEATR6, HEPHL1, HERPUD1, HES2, HES6, HES7, HEXD, HEXIM2, HEY1, HID1, HILPDA, HINFP, HIPK2, HLA-E, HMGCL, HNRNPA1L2, HOMER2, HOOK1, HOXB9, HPS1, HR, HSBP1L1, HSD17B8, HSF4, HSPA13, HSPB1, HTR7, IAH1, IARS1, ICA1L, ICAM5, ID1, ID3, IDUA, IFRD1, IFT140, IFT20, IFT46, IGF2, IGF2BP1, IKBKB, IL11, IL13RA2, IL17D, IL20RB, IL33R, IMMP2L, IMPDH1, IMPDH2, INCA1, ING3, ING5, INKA2, INPP5D, INTS10, IQSEC2, IRAG2, IRAK1BP1, IRF2BPL, IRF5, IRS2, IRX2, IRX4, ISCU, ITPR1, ITPRIP, IZUMO1, JAG2, JAK3, JDP2, JHY, JMJD7, JMY, JUNB, JUND, KANK3, KANK4, KANSL2, KANSL3, KAT8, KAZN, KCNAB2, KCNG1, KCNJ5, KCP, KCTD15, KDM4B, KDM6B, KDM7A, KHNYN, KIAA1549, KIF21B, KIFC2, KITLG, KLC4, KLF11, KLF13, KLF4, KLF5, KLF9, KLHDC10, KLHDC8B, KLHL24, KLHL26, KLHL29, KMT2C, KMT5B, KMT5C, KRABD3, KRT14, KRT16, KRT17, KRTCAP3, LAMB1, LAMB2, LARP1B, LARP6, LCAT, LCMT1, LCN2, LDAF1, LDLRAD3, LETMD1, LFNG, LHPP, LHX6, LIAS, LIF, LIMCH1, LIME1, LITAF, LLGL2, LMBR1, LMO4, LMTK3, LNX2, LOC728392, LONP1, LRATD1, LRATD2, LRP1, LRP11, LRRC23, LRRC27, LRRC8B, LRRC8E, LRRFIP1, LRRFIP2, LSM14B, LSM8, LTB4R, LTB4R2, LTBP4, LTO1, LUC7L2, LURAP1L, LY6D, LYRM7, LYRM9, LZTS3, MACROD1, MAFK, MAN2A2, MAOA, MAP1LC3A, MAP1LC3B, MAP1LC3B2, MAP2K5, MAPDA, MAPK10, MAPK12, MAPK15, MAPK8IP1, MAPT, MARVELD2, MAST4, MATN2, MBNL2, MCC, MED10, MEGF6, MEIS1, MEST, MET, METRNL, METTL16, METTL25B, METTL2B, METTL6, MFGE8, MFSD6, MIA2, MIB2, MICALL1, MICALL2, MID1IP1, MIDN, MIEF1, MIF4GD, MIGA2, MINDY2, MISP, MKLN1, MKNK2, MKRN1, MLPH, MMP1, MMP10, MMP25, MMP28, MMP9, MNT, MOB3C, MORN1, MORN4, MPP7, MRNIP, MRPS33, MSC, MT1E, MTHFD1L, MTHFD2, MTIF2, MTSS1, MTSS2, MTX3, MXD1, MXRA7, MYC, MYCL, MYH11, MYNN, MYO15B, MYO5B, NADSYN1, NAMPT, NAPSA, NAT14, NAT9, NATD1, NAV2, NAXD, NBPF1, NCOA3, NDUFB9, NECAB3, NECTIN4, NEDD9, NEK3, NEO1, NFATC3, NFE2L1, NFE2L2, NFIL3, NFKBIL1, NGFR, NHEJ1, NHERF2, NHSL1, NHSL3, NINJ1, NIPA1, NIPAL4, NKPD1, NKX2-8, NLGN2, NLRP1, NME3, NMNAT1, NOB1, NOP53, NOTCH1, NOTCH3, NOXA1, NPAS2, NPC1, NPDC1, NPEPL1, NPR2, NR1D2, NRCAM, NRP2, NSG1, NSMAF, NSUN5, NT5M, NTF4, NTN4, NTSR1, NUB1, NUDT14, NUDT22, NUMBL, NUPR1, NXPH4, OCLN, ODC1, OGT, OLFML2A, OPLAH, ORAI2, ORAI3, ORC5, OSBPL2, OSBPL6, OSGIN1, OXLD1, P2RX4, P2RX5, P4HA2, P4HTM, PABPC1, PABPC1L, PABPC3, PACS2, PACSIN3, PAN2, PAOX, PAPPA2, PAQR6, PAQR7, PARP6, PARVB, PAWR, PCBD2, PCCB, PCDH1, PCDHGA10, PCDHGB5, PCGF5, PCK2, PCSK4, PDE4A, PDGFA, PDGFB, PDK2, PDRG1, PER1, PER2, PEX11G, PEX16, PFN4, PGAP2, PGF, PGLS, PGPEP1, PHF1, PHF8, PHGDH, PHKA1, PHLDA1, PHLDB3, PHPT1, PHYKPL, PIGZ, PIK3R1, PITPNM3, PITX1, PKIG, PKN1, PLAGL2, PLCH2, PLEKHF1, PLEKHH3, PLEKHM3, PLIN1, PLIN4, PLK3, PLPP5, PLPPR2, PLXND1, PMPCB, PNPLA2, PNPLA4, PNPLA8, POGLUT3, POLD4, POLH, POLL, POLR1H, POLR2J, PORCN, POT1, POU2F2, POU6F1, PPCDC, PPDPF, PPIP5K1, PPL, PPM1J, PPP1R14C, PPP1R15A, PPP1R3E, PPP2R5B, PPP4R4, PRAF2, PRICKLE3, PRKAB1, PRKCE, PRKCH, PRKG2, PRODH, PROSER1, PROX2, PRR3, PRRC2B, PRRT1, PRSS16, PRSS27, PRXL2A, PSAT1, PSPH, PTDSS2, PTGES, PTGS1, PTK6, PTP4A1, PTP4A3, PTPRCAP, PTPRK, PTPRM, PTPRU, PUS7, PVR, PXK, PYCARD, PYCR1, QRICH2, QTGAL, RAB11FIP1, RAB11FIP4, RAB17, RAB24, RAB38, RAB39B, RAB3D, RAB3IP, RAB6A, RAB6C, RAB6D, RAD50, RAET1G, RALGAPA2, RALGDS, RANGAP1, RAPGEFL1, RARG, RASA1, RASSF6, RBCK1, RBM18, RBM33, RCBTB2, RCOR1, REEP4, REEP6, REPIN1, RETREG1, RETSAT, REXO4, RFNG, RFX2, RFXANK, RGL3, RGP1, RGS3, RHBDD2, RHBDL1, RHOD, RHPN1, RILPL2, RINL, RINT1, RIPK2, RIPK4, RNF125, RNF128, RNF144B, RNF208, RNF32, RNF41, RNF44, ROBO3, ROGDI, RPAIN, RPL13A, RPL14, RPL28, RPS12, RPS16, RPS27, RPS6KA2, RRM2B, RSL24D1, RTCA, RUNX1, RUNX2, RWDD2A, SACK1F, SAMD10, SAMD12, SAT1, SBF1, SCAMP4, SCNN1D, SDC4, SDHAF1, SDSL, SEC11C, SEC63, SEL1L, SEL1L3, SELENOS, SEMA3B, SEMA4A, SEPHS2, SERINC5, SERP1, SERPINA3, SERPINB1, SERPINB13, SERPINF1, SERTAD1, SESN2, SETD4, SETD6, SEZ6L2, SGPL1, SGPP2, SGTB, SH2B2, SH3BP2, SH3BP4, SH3TC1, SH3YL1, SHANK2, SHC3, SHMT2, SIDT2, SIGIRR, SIPA1L1, SIRAL2, SIRT7, SLC13A3, SLC16A4, SLC16A5, SLC16A7, SLC1A4, SLC1A5, SLC22A15, SLC22A23, SLC24A1, SLC25A23, SLC25A27, SLC25A29, SLC27A1, SLC27A2, SLC29A2, SLC29A3, SLC29A4, SLC2A1, SLC2A11, SLC2A8, SLC2A9, SLC30A1, SLC31A1, SLC35B4, SLC35D4, SLC35E2B, SLC37A3, SLC38A1, SLC38A2, SLC39A14, SLC39A6, SLC3A2, SLC43A1, SLC43A2, SLC45A4, SLC47A1, SLC47A2, SLC48A1, SLC4A2, SLC4A5, SLC5A3, SLC66A3, SLC67A1, SLC6A15, SLC6A9, SLC7A1, SLC7A11, SLC7A5, SLC7A8, SLC9A5, SLC9A8, SLC9A9, SLC9B2, SLCO4A1, SLIT3, SLPI, SMARCD3, SMIM14, SMO, SMOX, SMPD3, SMUG1, SNAPC2, SNAPC5, SND1, SNX18, SNX24, SORT1, SOWAHB, SOWAHC, SPATA18, SPECC1, SPIN3, SPIRE1, SPMIP4, SPSB2, SPTBN2, SPX, SQSTM1, SRA1, SREBF1, SRGAP3, SRPK2, SRPRB, SRXN1, SS18L1, SSBP2, SSR1, ST6GAL1, ST6GALNAC2, ST6GALNAC3, ST6GALNAC4, ST7, STAT4, STC2, STEAP3, STIM1, STK32C, STMP1, STOM, STUB1, SULF1, SULF2, SUMF2, SURF1, SYBU, SYNE3, SYNGR2, SYNGR3, SYNPO, SYPL1, SYT7, SYT8, SYTL1, SYTL2, SYVN1, TACC2, TADA2B, TAF1D, TAF3, TAF4B, TAF9, TANC2, TAOK3, TBC1D14, TBC1D16, TBL1X, TCEA1, TCEA2, TCF12, TCP11L1, TEAD3, TEF, TEKTIP1, TES, TFEB, TGFB1, TGIF1, THAP3, THAP5, THBD, THBS4, THOC6, THRB, TIGAR, TIGD6, TIMM44, TIMM9, TIMP3, TIMP4, TLCD2, TM7SF2, TMC4, TMC6, TMED4, TMEM120B, TMEM125, TMEM129, TMEM134, TMEM139, TMEM140, TMEM150A, TMEM167B, TMEM168, TMEM179B, TMEM184A, TMEM186, TMEM192, TMEM205, TMEM209, TMEM225B, TMEM238, TMEM267, TMEM268, TMEM38A, TMEM39A, TMEM42, TMEM52, TMEM63B, TMEM86B, TMEM8B, TMLHE, TNFRSF10D, TNFRSF14, TNFRSF21, TNPO3, TNRC18, TOP1MT, TP53I13, TP53INP1, TP73, TPD52L1, TRAM1, TRAPPC6A, TRAPPC6B, TREM2, TRHDE, TRIB1, TRIB3, TRIM24, TRIM29, TSC22D3, TSLIG3C, TSNARE1, TSPAN1, TSPAN31, TSPAN33, TSPYL2, TSSC4, TSSK6, TST, TSTD2, TTBK2, TTC39B, TTC39C, TTC9C, TTLL1, TTYH2, TUBE1, TXNDC5, TXNIP, TXNRD1, TYW1, U2AF1L4, UBE2H, UBIAD1, UBN2, UBXN1, UCN2, ULBP1, ULK1, ULK3, UNC5B, UPP1, USH1G, USP3, USP36, UST, VASN, VAV2, VEGFA, VGLL3, VIPR1, VLDLR, VSNL1, VWA7, WARS1, WASF2, WASL, WDR91, WDSUB1, WFS1, WHRN, WIPF1, WIPI1, WNT7B, WNT9A, XBP1, XPC, XPOT, XRRA1, YARS1, YIF1A, YIPF1, YIPF4, YTHDF1, ZBTB16, ZBTB21, ZBTB24, ZBTB7A, ZC3H6, ZC3H8, ZC3HAV1L, ZCCHC7, ZDHHC1, ZDHHC24, ZDHHC4, ZFAND1, ZFAND2A, ZFAND3, ZFHX2, ZFP1, ZFP2, ZFP41, ZFPL1, ZFPM1, ZFR, ZFTRAF1, ZFYVE1, ZHX2, ZKSCAN1, ZKSCAN2, ZMAT3, ZMIZ1, ZMYND8, ZNF134, ZNF146, ZNF185, ZNF202, ZNF213, ZNF22, ZNF227, ZNF275, ZNF277, ZNF282, ZNF30, ZNF319, ZNF333, ZNF358, ZNF385C, ZNF398, ZNF408, ZNF419, ZNF425, ZNF426, ZNF436, ZNF467, ZNF473, ZNF48, ZNF497, ZNF517, ZNF555, ZNF561, ZNF579, ZNF580, ZNF581, ZNF598, ZNF620, ZNF621, ZNF664, ZNF674, ZNF688, ZNF696, ZNF699, ZNF7, ZNF768, ZNF770, ZNF773, ZNF775, ZNF777, ZNF783, ZNF784, ZNF786, ZNF800, ZNF816, ZNF846, ZNF862, ZNF875, ZP3, ZSCAN25, ZSCAN29, ZSCAN31, ZSCAN32, ZSWIM7, ZSWIM9, ZXDA, ZXDB, ZYX
